Paper: PMC3851178
Source: Rummagene, which extracts columns of genes from supplementary tables. Genes are given as human symbols even where the study used another organism, and not in the table's order.

Column: pone.0080597.s009.pdf-0-ENSG00000138678; pone.0080597.s009.pdf-0-AGPAT9
Caption: **Table S5**  Differentially expressed host cell genes at 1 and 24 hpi. (a) Human DE genes at 1 hpi (relative to mock). FDR<0.05 and LFC>2.0. (b) Human DE genes at 24 hpi (relative to mock). FDR<0.05 and LFC>2.0. Sorted by gene description.(PDF)  Click here for additional data file
Genes (18): ABLIM3, ACSL1, ACTC1, ADAM12, ADAM19, ADAM33, ADAMTS3, ADAMTS6, ADAMTSL4, ADARB2, ADSS1, AKAP12, AMIGO2, ARL10, ARL15, NT5DC4, OAS2, OASL

Column: pone.0080597.s009.pdf-1-ENSG00000175906; pone.0080597.s009.pdf-1-ARL4D
Genes (22): AASS, ABCA1, ADM2, ADRA2A, AIF1L, AKR1C1, ALDH1A2, ALPG, ALPI, ALPK2, ALPL, ALPP, ANGPTL5, ANK3, ANPEP, APOBEC3C, AREG, ARMCX2, ARNT2, ARRB1, ASS1, LMTK1

Column: pone.0080597.s009.pdf-2-ENSG00000167972; pone.0080597.s009.pdf-2-ABCA3
Genes (22): ABCC2, ABCG2, ADGRB2, ATP2A3, ATP8B2, AUTS2, AZU1, B3GALNT1, BACE2, BCO2, BMF, BRSK2, BTBD18, C1QTNF6, CADPS2, CDH13, CDH3, CDH6, CDHR5, CLEC2B, CPPED1, POPDC1

Column: pone.0080597.s009.pdf-3-ENSG00000153956
Genes (23): ACKR3, CA12, CA13, CA5A, CA9, CACNA1D, CACNB4, CADM1, CAMK2N1, CAMK4, CARD16, CASP1, CASP4, CCL2, CD22, CD36, CERS6, CITED4, CLGN, CLIC2, CNN3, CPA4, CXCL1

Column: pone.0080597.s009.pdf-3-CACNA2D1
Genes (24): ACKR3, CA12, CA13, CA5A, CA9, CACNA1D, CACNB4, CADM1, CAMK2N1, CAMK4, CARD16, CASP1, CASP4, CCL2, CCL5, CD22, CD36, CERS6, CITED4, CLGN, CLIC2, CNN3, CPA4, CXCL1

Column: pone.0080597.s009.pdf-4-ENSG00000135902; pone.0080597.s009.pdf-4-CHRND
Genes (22): BMERB1, C1orf116, C1orf226, C4orf36, C6orf141, CDYL2, CHADL, CHSY3, CLDN7, CLU, COCH, COL3A1, COL4A1, COL4A2, COL5A1, COL5A3, LDLRAD4, PPDPFL, PROSER2, SMIM10, TCIM, TEKTIP1

Column: pone.0080597.s009.pdf-5-ENSG00000204291; pone.0080597.s009.pdf-5-COL15A1
Genes (24): C4B, C4BPB, CDCP1, CFH, CNGB1, CNTNAP4, COL16A1, COL25A1, CRIP2, CRISPLD1, CRLF1, CSF2RA, CTH, CYFIP2, CYP11A1, CYP24A1, DACT1, DAPK1, DCN, DHTKD1, DMBT1, DNER, DOCK2, DTX4

Column: pone.0080597.s009.pdf-6-ENSG00000161249; pone.0080597.s009.pdf-6-DMKN
Genes (24): DCLK1, DIAPH2, DKK3, DNAH6, DNM1, DPYSL3, EBF1, ECEL1, EDIL3, EEF1A2, EFNB2, EHF, EMB, ENDOD1, ENO3, EPGN, EPHA5, EPHB2, EREG, ESRRG, EVPLL, EYA1, FBXO2, FBXO32

Column: pone.0080597.s009.pdf-7-ENSG00000158769; pone.0080597.s009.pdf-7-F11R
Genes (24): BRINP3, FAM167A, FAM171B, FAM43A, FAM50B, FAM78A, FAM9B, FBLN5, FGF12, FGFBP1, FLNC, FMN1, FNDC1, FOLR1, FOS, FOXL1, FSIP2, FSTL4, INSYN2B, LRATD2, NIBAN1, PHETA2, SACK1A, TENT5C

Column: pone.0080597.s009.pdf-8-ENSG00000155816; pone.0080597.s009.pdf-8-FMN2
Genes (24): ADGRD1, ADGRG1, CGA, FGD1, FHOD3, FUT4, FZD10, GAS6, GCNT1, GDF15, GGT5, GJA1, GLIPR1, GLIPR2, GLIS1, GNB4, GNG4, GPLD1, GPR176, GPRIN3, GRAMD1B, GRB7, GREM1, GRHL1

Column: pone.0080597.s009.pdf-9-ENSG00000139269; pone.0080597.s009.pdf-9-INHBE
Genes (24): ANOS1, CXCL8, ID3, IFIH1, IFITM1, IFITM2, IFITM3, IFNE, IFT57, IGF2BP2, IGFBP5, IL11, IL1R1, IL20RB, IL32, IL7R, INA, INPP5A, INPPL1, IRAK3, ITGA11, ITGA4, KHDRBS3, KLHL4

Column: pone.0080597.s009.pdf-10-ENSG00000164976; pone.0080597.s009.pdf-10-KIAA1161
Genes (21): ADGRL1, ADGRL2, ARFGEF3, CEMIP, CEP126, IQCN, KIF21B, KIF27, LAMA4, LAMC3, LBH, LILRA6, LIPG, LLGL2, LMF1, LRRC15, LRRC8C, LRRN2, LTBP1, LTBP2, P3H3

Column: pone.0080597.s009.pdf-11-ENSG00000234880
Genes (18): HLA-F, LPAR3, LYPD3, MAGEA12, MAGEB2, MAGED1, MAL2, MAP1A, MAP1B, MEI1, MEIS1, MEST, MFAP2, MFNG, MGAT4A, MMP2, MMP24, MPP7

Column: pone.0080597.s009.pdf-11-LINC00163
Genes (19): HLA-F, LPAR3, LYPD3, MAGEA12, MAGEB2, MAGED1, MAL2, MAP1A, MAP1B, MEI1, MEIS1, MEST, MFAP2, MFNG, MGAT4A, MMP2, MMP24, MMP28, MPP7

Column: pone.0080597.s009.pdf-12-ENSG00000171889
Genes (14): MAG, MAP3K15, MAPK4, MEF2C, MEGF9, MNX1, MPZL2, MUC16, MUC5B, MUC6, MYO5B, MYOCD, MYPN, MYT1L

Column: pone.0080597.s009.pdf-12-MIR31HG
Genes (23): MAG, MAP3K15, MAPK4, MEF2C, MEGF9, MNX1, MPZL2, MT-ATP6, MT-CO2, MT-CYB, MT-ND1, MT-ND2, MT-ND4, MT-ND4L, MT-ND5, MT-ND6, MUC16, MUC5B, MUC6, MYO5B, MYOCD, MYPN, MYT1L

Column: pone.0080597.s009.pdf-13-ENSG00000101335; pone.0080597.s009.pdf-13-MYL9
Genes (17): NAV3, NCAM2, NCCRP1, NCKAP5, NDRG1, NELL2, NID1, NIPAL4, NLRP1, NOS1AP, NOTCH3, NOTUM, NPFFR2, NPR3, NTSR1, NXPH4, NYAP2

Column: pone.0080597.s009.pdf-14-ENSG00000100968
Genes (23): NPY4R, NUPR1, OLFM1, OLFML2A, OSBPL5, PAX6, PCK2, PDE2A, PDE9A, PDGFC, PELI2, PGM2L1, PIEZO2, PIP5K1B, PITPNC1, PKP2, PLA2R1, PLAAT3, PLAC8, PLCE1, PLCG2, PLIN2, TINCR

Column: pone.0080597.s009.pdf-14-NFATC4
Genes (23): NUPR1, OLFM1, OLFML2A, OSBPL5, PALM2AKAP2, PAX6, PCK2, PDE2A, PDE9A, PDGFC, PELI2, PGM2L1, PIEZO2, PIP5K1B, PITPNC1, PKP2, PLA2R1, PLAAT3, PLAC8, PLCE1, PLCG2, PLIN2, TINCR

Column: pone.0080597.s009.pdf-15-ENSG00000156011
Genes (23): KCNH1, KCTD12, KCTD14, LZTS3, PAQR5, PCDH10, PCDH9, PCSK6, PGAP2, PLEKHA4, PLEKHA6, PLEKHA7, PLXDC2, PMEPA1, POPDC3, PPP1R9A, PPP2R2C, PROCR, PRUNE2, PSORS1C1, PTGER4, PTPN6, PZP

Column: pone.0080597.s009.pdf-15-PSD3
Genes (22): KCNH1, KCTD12, KCTD14, PAQR5, PCDH10, PCDH9, PCSK6, PGAP2, PLEKHA4, PLEKHA6, PLEKHA7, PLXDC2, PMEPA1, POPDC3, PPP1R9A, PPP2R2C, PROCR, PRUNE2, PSORS1C1, PTGER4, PTPN6, PZP

Column: pone.0080597.s009.pdf-16-ENSG00000166387
Genes (22): ARHGAP31, ARHGAP4, P2RY6, PDK4, PLAAT4, RAB17, RAB32, RAB3B, RAI14, RASEF, RGS16, RHBDF2, RHOG, RHOU, RHOV, RNF125, RNF144B, RNF212, RPS6KA2, RSAD2, RTN4RL2, TRMT9B

Column: pone.0080597.s009.pdf-16-PPFIBP2
Genes (23): ARHGAP31, ARHGAP4, P2RY6, PDK4, PLAAT4, RAB17, RAB32, RAB3B, RAI14, RASEF, RASSF5, RGS16, RHBDF2, RHOG, RHOU, RHOV, RNF125, RNF144B, RNF212, RPS6KA2, RSAD2, RTN4RL2, TRMT9B

Column: pone.0080597.s009.pdf-17-ENSG00000238304; pone.0080597.s009.pdf-17-RNU7-50P
Genes (24): RUNX3, S100A2, S100P, SCARA5, SCIN, SCN1A, SCN8A, SDR16C5, SEC14L4, SEMA3A, SERPINB9, SERPINE1, SERTAD4, SESN3, SH3RF1, SH3RF3, SIRPA, SLFN11, SLITRK4, SPINK6, SRGN, STAC, STK32B, STK33

Column: pone.0080597.s009.pdf-18-ENSG00000106688
Genes (23): SLC12A3, SLC12A7, SLC16A13, SLC23A1, SLC28A3, SLC2A12, SLC2A3, SLC2A6, SLC35G2, SLC38A3, SLC39A13, SLC43A1, SLC6A16, SMOX, SNX10, SNX18, SORCS2, SORL1, SPHK1, SPOCD1, SPOCK1, SPRY1, STEAP4

Column: pone.0080597.s009.pdf-18-SLC1A1
Genes (24): SLC12A3, SLC12A7, SLC16A13, SLC23A1, SLC28A3, SLC2A12, SLC2A3, SLC2A6, SLC35G2, SLC38A3, SLC39A13, SLC43A1, SLC6A16, SMOX, SNX10, SNX18, SORCS2, SORL1, SPHK1, SPOCD1, SPOCK1, SPRY1, SRCIN1, STEAP4

Column: pone.0080597.s009.pdf-19-ENSG00000187634
Genes (23): SI, SNCA, STOX1, STXBP5, SUSD2, SVEP1, SYT2, SYTL5, TAOK3, TBX3, TBXT, TCF4, TFAP2A, TFPI2, THY1, TLE2, TLR4, TNC, TNIP3, TNS1, TNXB, TOX, TSPAN18

Column: pone.0080597.s009.pdf-19-SAMD11
Genes (24): SI, SNCA, STOX1, STXBP5, SUSD2, SVEP1, SYT2, SYTL5, TAOK3, TBX3, TBXT, TCF4, TFAP2A, TFPI2, THY1, TLE2, TLR4, TNC, TNIP3, TNS1, TNXB, TOX, TSPAN18, TXNIP

Column: pone.0080597.s009.pdf-20-ENSG00000140682
Genes (20): TDRD9, TGFB2, TGFBI, TMC5, TMC6, TMEM154, TMEM158, TMPRSS3, TNFRSF11B, TNFRSF19, TNFSF15, TPM1, TPST1, TRIB3, TRIM29, TRIM68, TRIML2, TUB, TUSC3, USP2

Column: pone.0080597.s009.pdf-20-TGFB1I1
Genes (21): TDRD9, TGFB2, TGFBI, TMC5, TMC6, TMEM154, TMEM158, TMPRSS3, TNFRSF11B, TNFRSF19, TNFSF15, TPM1, TPST1, TPTE, TRIB3, TRIM29, TRIM68, TRIML2, TUB, TUSC3, USP2

Column: pone.0080597.s009.pdf-21-ENSG00000139629
Genes (19): C8orf88, CFAP57, ERBB3, UNC13D, UNC5B, VASN, VEGFC, VGLL3, VIT, VWA5A, WDR72, XYLT1, YAP1, ZNF100, ZNF22, ZNF267, ZNF28, ZNF320, ZNF365

Column: pone.0080597.s009.pdf-21-GALNT6
Genes (18): CFAP57, ERBB3, UNC13D, UNC5B, VASN, VEGFC, VGLL3, VIT, VWA5A, WDR72, XYLT1, YAP1, ZNF100, ZNF22, ZNF267, ZNF28, ZNF320, ZNF365

Column: pone.0080597.s009.pdf-24-Gene_ID; pone.0080597.s009.pdf-24-Gene_Symbol
Genes (19): ABCA1, ABCC2, ADAM19, ADAMTS3, ADAMTS6, ADRA2A, AKAP12, AKR1C2, ALPG, ALPP, ANPEP, ARMCX2, ATP8B2, B3GALNT1, CA12, CACNA2D1, CHSY3, CLGN, CNN3

Column: pone.0080597.s009.pdf-25-ENSG00000168675
Genes (24): COL25A1, CRISPLD1, CRLF1, DCLK1, DIAPH2, DPYSL3, EBF1, EMB, ENDOD1, EPHA5, FAM171B, FBXO32, FMN1, FOLR1, FSIP2, GBP1, GBP2, GJA1, GLIPR1, GREM1, HDGFL3, HMCN1, HORMAD1, TCIM

Column: pone.0080597.s009.pdf-25-C18orf1
Genes (23): COL25A1, CRISPLD1, CRLF1, DCLK1, DIAPH2, DPYSL3, EBF1, EMB, ENDOD1, EPHA5, FAM171B, FBXO32, FMN1, FOLR1, FSIP2, GBP1, GBP2, GJA1, GLIPR1, GREM1, HMCN1, HORMAD1, TCIM

Column: pone.0080597.s009.pdf-26-ENSG00000152580; pone.0080597.s009.pdf-26-IGSF10
Genes (22): CXCL8, ITGA11, ITGA4, LAMA4, LTBP1, MAL2, MAP1B, MFAP2, MMP2, MUC16, MYOCD, NFATC4, NOTCH3, NPR3, PDE2A, PELI2, PIEZO2, PLXDC2, PRUNE2, PSD3, PZP, TRMT9B

Column: pone.0080597.s009.pdf-27-ENSG00000004799; pone.0080597.s009.pdf-27-PDK4
Genes (16): RASEF, RNF212, RPS6KA2, SCIN, SESN3, SLC12A3, SLC2A12, SLITRK4, SORL1, SPINK6, SPOCD1, STK33, TDRD9, TNFRSF11B, TUSC3, ZNF320

Column: pone.0080597.s010.pdf-1-IL8; pone.0080597.s010.pdf-1-ENSG00000169429
Caption: **Table S6**  Primer and probe sets used in this study. (a) Custom Taqman primers and probes used for Chlamydia qRT-PCR assays. (b) Predesigned Taqman primer and probe sets used for human qRT-PCR assays.(PDF)  Click here for additional data file
Genes (5): LAMB3, SERPINE1, TNC, TNNC1, TRPV3
